Paper: PMC8710042
Source: Rummagene, which extracts columns of genes from supplementary tables. Genes are given as human symbols even where the study used another organism, and not in the table's order.

Column: 2728757.f1.docx-0-Up-regulated_genesin_COVID-19
Caption: Table S1: list of the top 10 significant DEGs in COVID-19 based on GSE151764  Click here for additional data file
Genes (9): COL1A1, IFI6, OAS1, ONECUT2, PAPOLA, PCLAF, PPFIBP1, SFTPA1, SFTPA2

Column: 2728757.f1.docx-0-Down-regulated_genes_in_COVID-19
Caption: Table S1: list of the top 10 significant DEGs in COVID-19 based on GSE151764  Click here for additional data file
Genes (6): ASRGL1, CD1C, CD226, CD69, FOXP3, PGF
